Paper: PMC7569177
Gene lists read by software from the paper's tables and supplementary files (Rummagene). Names were converted to human gene symbols, whatever the organism studied; row order is not kept.

Column: ott-13-10297.nxml--Gene_Name
Caption: proteins family. The top 20 hub proteins with the highest values of degree in **Table 10**  The Top 20 Hub Proteins with the Highest Values of DegreeCDK1MCM5MCM2MCM3MCM4PCNAMCM7KIF11NCAPGSMC2RRM2MCM6POLA1RRM1PRC1SMC4PRIM1WDHD1FEN1LIG1
Genes (20): CDK1, FEN1, KIF11, LIG1, MCM2, MCM3, MCM4, MCM5, MCM6, MCM7, NCAPG, PCNA, POLA1, PRC1, PRIM1, RRM1, RRM2, SMC2, SMC4, WDHD1
